Paper: PMC3892046
Source: Rummagene, which extracts columns of genes from supplementary tables. Genes are given as human symbols even where the study used another organism, and not in the table's order.

Column: 1750-1172-8-190-S3.docx-0-Taqman_Primers_gene_expression
Caption: at the recommended reagent ratios with the primers or probesets listed in Additional file **3**  Additional file 3: Table S2Quantitative and RT-PCR primers used in this study  Click here for file
Genes (12): GAPDH ACVR1 RUNX2 ALPL ACAN TERT TFIP11 COMP SOX9 NANOG DLX5 ID1
